Paper: PMC8324395
Gene lists read by software from the paper's tables and supplementary files (Rummagene). Names were converted to human gene symbols, whatever the organism studied; row order is not kept.

Column: 4139528.f1.docx-0-Oct4
Caption: Supplementary Table 1: primer sequences of each gene  Click here for additional data file
Genes (12): ALCAM, ALDH1A1, CD24, CD44, CXCR4, DPP4, GAPDH, ITGB1, LGR5, LRIG1, PROM1, SOX2
